Source: Rummagene, which extracts columns of genes from supplementary tables. Genes are given as human symbols even where the study used another organism, and not in the table's order.

Genes (14): FANCA, BARD1, BRIP1, PALB2, RAD50, CHEK1, BRCA2, BRCA1, CHEK2, MRE11, CDK12, ATM, ATR, ERCC2
Column: DataSheet_1.docx-3-Statistical_analysis_of_MMR_gene_co-mutation_with_PTPRD_PTPRT_cBioportal_TCGA_pan-cancer_data_n_10967
Caption: et al. The clinical characteristics of patients included in this cohort is summarized in **Supplementary Table 1**  Click here for additional data file

Paper: PMC9556668
